Gene lists read by software from the paper's tables and supplementary files (Rummagene). Names were converted to human gene symbols, whatever the organism studied; row order is not kept.

Genes (9): ACKR2, C12orf57, C9, CENPX, DIO2, DIO3, MAB21L3, UBA7, USE1
Column: peerj-09-12071-s006.xlsx-H3K27-me3-Unnamed_11
Caption: Raw data for the ChiP qPCR of Fig. 3  Click here for additional data file

Paper: PMC8436959
